Paper: PMC8139251
Gene lists read by software from the paper's tables and supplementary files (Rummagene). Names were converted to human gene symbols, whatever the organism studied; row order is not kept.

Column: Table_4.docx-0-Gene
Caption: any history of tumor and analyzed by ES revealed that variants have frequencies <1% (**Table S4**)  Comparison of variant frequencies with an internal biobank of 1022 samples (median range 34-95 years) without any history of tumor and analysed by ES. HGVS, Human Genome Variation Society (http://www.hgvs.org)  Click here for additional data file
Genes (9): DPYD, ERBB3, ERCC2, MUTYH, NQO2, NTHL1, PRKN, RAD54L, RNASEL

Column: Table_3.docx-0-Gene
Caption: variants were classified as VUS (class 3) on the basis of the IARC recommendations (**Table S3**)  VUS found in canonical and non-canonical HBOC genes. HGVS, Human Genome Variation Society (http://www.hgvs.org); ClinVar, Clinical Variation database (https://www.ncbi.nlm.nih.gov/clinvar/); MAF, Minor Allele Frequency; CADD, Combined Annotation Dependent Depletion; NA, non applicable; NR, non reported  Click here for additional data file
Genes (40): AKT1, APC, ATM, ATR, BMPR1A, CDH1, CHEK2, ERBB2, ERCC1, ERCC2, FANCD2, FANCI, FGFR4, HMMR, IGF2R, KRAS, MAD1L1, MLH1, MLH3, MSH2, MSH3, MSH6, MTOR, MUTYH, NQO1, PALB2, POLD1, POLE, PTEN, RAD50, RAD51B, RAD51D, RAD54L, RET, SDHB, SLC67A1, STK11, TFF1, TP53, XRCC3
